Paper: PMC7365879
Source: Rummagene, which extracts columns of genes from supplementary tables. Genes are given as human symbols even where the study used another organism, and not in the table's order.

Column: Table_2.docx-0-Protein; Table_1.docx-0-Protein
Caption: Figure 2, Table 1 and **Table S2**  Click here for additional data file
Genes (255): AKAP8L, HS2ST1, GRPEL1, MIPOL1, SIGMAR1, MEPCE, CYB5R3, AGPS, PPIL3, SCAP, DCAKD, PKP2, TCF12, ERMP1, BRD2, SCARB1, GIGYF2, FKBP7, SLC27A2, ATP6V1A, TARS2, BRD4, INHBE, MARK3, GRIPAP1, ZNF318, SDF2, NUP98, FBXL12, CSDE1, PIGS, LARP7, ANO6, AP2A2, ACADM, PDE4DIP, PLEKHA5, CLIP4, NPTX1, NDFIP2, FASTKD5, SCCPDH, EMC1, CSNK2B, TUBGCP2, SLU7, NSD2, EDEM3, GLA, PTGES2, CYB5B, PLOD2, CHPF, CIT, COLGALT1, DPH5, SPART, QSOX2, RAE1, PIGO, NEK9, TUBGCP3, CHPF2, MFGE8, STC2, NOL10, LARP4B, PLEKHF2, AATF, TMED5, EIF4E2, SNIP1, SELENOS, SAAL1, HSBP1, MTARC1, GOLGA7, MAT2B, PTBP2, ATP1B1, FYCO1, GNB1, G3BP2, TOR1A, TRMT1, RDX, UGGT2, YIF1A, RIPK1, ADAMTS1, BAG5, ERGIC1, HDAC9, DCTPP1, ARL6IP6, NPC2, USP54, AP2M1, REEP5, BCKDK, CRTC3, IMPDH2, RTN4, CSNK2A2, NGDN, MARK1, BZW2, TOMM70, COMT, TSLIG3A, AP3B1, RETREG3, SLC25A21, HEATR3, TBK1, SLC30A9, MTCH1, HYOU1, UBAP2L, COL6A1, ZDHHC5, HECTD1, ATE1, FAM162A, GPX1, RAP1GDS1, REEP6, ABCC1, NAT14, FAM8A1, NUP210, STOM, PVR, CHMP2A, TBKBP1, MARK2, MIB1, ACSL3, PRRC2B, WASHC4, PSMD8, TMEM97, DDX10, ALG8, NLRX1, MOGS, AKAP8, GGCX, HOOK1, TM2D3, TBCA, ITGB1, AASS, HDAC2, CLCC1, FKBP10, POGLUT2, NGLY1, SUN2, SIRT5, ZNF503, AAR2, ZYG11B, PLAT, NUTF2, ZC3H7A, GNG5, ALG5, RHOA, RALA, DPY19L1, LOX, FAR2, STOML2, MDN1, COQ8B, CCDC86, HMOX1, JAKMIP1, PUSL1, ERLEC1, GDF15, VPS39, SRP72, PITRM1, SLC30A6, FKBP15, CWC27, WFS1, FOXRED2, SIL1, IDE, POR, UBAP2, BCS1L, SMOC1, POFUT1, SBNO1, TRIM59, ERC1, GGH, SLC44A2, NHERF1, PMPCB, GFER, MYCBP2, DNMT1, GPAA1, RNF41, NARS2, UBXN8, ADAM9, PLD3, IL17RA, PPT1, MPHOSPH10, VPS11, POGLUT3, DNAJC11, ERP44, ZC3H18, THTPA, CISD3, HS6ST2, EIF4H, SRP54, ETFA, TIMM8B, SLC30A7, SRP19, G3BP1, NEU1, MAP7D1, TYSND1, PDZD11, OS9, INTS4, ARF6, SEPSECS, NDUFAF2, ERO1B, TAPT1, DNAJC19, RBM41, LMAN2, PCSK6, GHITM, GTF2F2, ALG11, TMEM39B, USP13, C1orf50, TOR1AIP1, F2RL1, DCAF7
